Paper: PMC12602079
Source: Rummagene, which extracts columns of genes from supplementary tables. Genes are given as human symbols even where the study used another organism, and not in the table's order.

Column: 10-1055-s-0045-1809342.nxml-Table_1-Unnamed_3
Genes (9): CXCR4, SSTR2, MC1R, CD33, CD38, GRPR, NTSR1, PTPRC, FOLH1
